Source: Rummagene, which extracts columns of genes from supplementary tables. Genes are given as human symbols even where the study used another organism, and not in the table's order.

Genes (28): BCORL1, COQ4, DES, DLD, ETFB, FBXL4, HSD17B10, MFN2, MPV17, MRPL3, MT-ATP6, MT-ATP8, MT-ND1, MT-ND3, MT-ND4, MT-ND5, MTRFR, NDUFS1, NDUFS8, OPA1, PCK2, POLG, POLG2, RARB, RMND1, RRM2B, SLC25A12, SURF1
Column: v1.xml-Table_1B-Mitochondrial_DNA_mutations_mtDNA_gene

Paper: PMC5659975
